Paper: PMC13516056
Gene lists read by software from the paper's tables and supplementary files (Rummagene). Names were converted to human gene symbols, whatever the organism studied; row order is not kept.

Column: v1.xml-Table_1-Gene
Genes (5): ACTB, IL6, CXCL8, IL1B, NFKB1
